Source: Rummagene, which extracts columns of genes from supplementary tables. Genes are given as human symbols even where the study used another organism, and not in the table's order.

Genes (6): GAPDH NLRP3 SMAD7 STAT3 TCEAL1 TXNIP
Column: ijmm-45-03-0847.nxml--Primer
Caption: expression served as the internal control. The primer sequences for RT-qPCR are shown in **Table II**  The primer sequences for reverse transcription-quantitative PCRmiR-20bSTAT3SMAD7TXNIPNLRP3p16p21U6GAPDH

Paper: PMC7015131
